Source: Rummagene, which extracts columns of genes from supplementary tables. Genes are given as human symbols even where the study used another organism, and not in the table's order.

Genes (10): ACTB, B2M, GAPDH, GUSB, HPRT1, PPIA, TBP, TUBB, UBC, YWHAZ
Column: ab1c00861.nxml--abbreviation
Caption: types were screened for a panel of 12 reference genes (TATAA Biocenter AB, Sweden) (**Table 2**)  List of Human Reference Genes Used in Screening for the Most Stable Reference Gene(s) for NormalizationRRN18SACTBB2MGUSBGAPDHHPRT1PPIAaRPLPTBPTUBBYWHAZUBC

Paper: PMC8672355
